Paper: PMC8636213
Gene lists read by software from the paper's tables and supplementary files (Rummagene). Names were converted to human gene symbols, whatever the organism studied; row order is not kept.

Column: TCA-12-3236.nxml--Gene
Caption: found associated with the prognosis of LUSC patients in univariate Cox regression and Table **1**  The characteristics of ferroptosis‐related genes in LUSC (univariate Cox regression analysis)CPCAV1ATF3HELLSPLIN2TFRCRRM2MUC1ARRDC3ACSL5DUSP1JUNEPAS1ROS1MAP1LC3CENPP2ALOX5TP63SLC39A8SLC7A5
Genes (20): ROS1 JUN DUSP1 MUC1 ALOX5 ARRDC3 HELLS TP63 EPAS1 PLIN2 ATF3 ACSL5 ENPP2 SLC39A8 CP TFRC CAV1 SLC7A5 MAP1LC3C RRM2
